Gene lists read by software from the paper's tables and supplementary files (Rummagene). Names were converted to human gene symbols, whatever the organism studied; row order is not kept.

Genes (6): SIRPG, PLCL1, FOS, TGFBR2, STAT6, CHMP7
Column: oncotarget-09-30385-s003.docx-1-Down_List
Caption: (1 up-regulated and 6 down-regulated) and TGF-beta signaling pathways (2 up-regulated and 6 down-regulated, **Supplementary Table 2a**)

Genes (32): NSD1, OLIG2, PDGFRB, RB1, REL, PTEN, CDX2, TNFRSF14, PIK3R1, ALK, CDK4, RET, YWHAE, CD79A, PAX8, AKT2, CDK12, HRAS, U2AF1, SDHB, JUN, NPM1, PML, IDH2, POU5F1, GNAS, CCND1, MYCN, TSC2, PRDM16, STK11, MET
Column: oncotarget-09-30385.nxml--Unnamed_3
Caption: there were losses of HOXA9, HOXA11, HOXA13 (7p15.2) and CDK4 (12q14.1, Table 2b and **2c**)  Aggregate analysis through Nexus 7.5 of low and high copy number variation group in relation to BCR-ABL levelsCancerGeneCensus-Sanger.txtHOXA9, HOXA11, HOXA13CDK4TNFRSF14PRDM16JUNMYCNALKRELPAX8HOXD13, HOXD11PIK3R1PDGFRBNPM1NSD1POU5F1METRETPTENHRASCCND1CDX2RB1PMLIDH2TSC2STK11STK11, TCF3AKT2CD79AGNASOLIG2SDHBFGFR3, WHSC1FNBP1, ABL1, NUP214, TSC1, RALGDSYWHAECDK12U2AF1

Genes (371): ARHGAP11B, CTLA4, EVI2B, GPR15, SLAMF6, FANCI, CASK, NELL2, JAK3, LTB, MKI67, MAGOH, FBXO5, RAB13, TRAF3IP3, NCAPH, FCER2, CKS2, DUT, RFC3, MELK, CHEK1, KLF12, LIMK2, ORC1, SIDT1, RBM47, CAMK2D, H3C2, SLC22A16, ARRDC3, DTL, MYB, DEPDC1, SP140, SIGLEC9, CTC1, DUSP1, LEF1, CRTAM, MAK, ADRB2, CTSG, HEG1, GEN1, H4C3, BUB1, MCM6, CYTIP, PKP4, RASGRF2, TICRR, NUAK2, CD3E, BARD1, CKAP2L, BTBD3, CD53, GGH, OLR1, CCR6, IL32, FOS, CD4, IL7R, DIPK1A, CD28, PACS1, RIC3, FAAH2, DLGAP5, PLEKHG1, CCNA2, REM2, CCR4, FANCL, BPI, ITGAL, TSHZ2, KIF23, LOC389831, HLA-DQA2, SGO2, DGKA, KIAA0040, RNF217, CD14, ADM, KLHL14, OASL, TAGLN2, CENPU, CBFB, GMPS, PIM2, NIBAN1, FOXO1, PARPBP, FCMR, TOP2A, KNTC1, RFC4, OIP5, DEPDC1B, CNIH4, WEE1, ITGB7, OMG, KIF18A, RIPOR2, CAMK4, CXCR1, SMAP2, HCAR2, RICTOR, HMGB2, CEACAM6, CREB5, KNL1, NUP62CL, ATAD2, IFITM2, BRIP1, BACH2, MOB3A, TREM1, SGK1, PCNA, ICOS, ARHGAP11A, NABP1, LILRA1, DRAM1, RAD51, HMGN1, ZFP36, IFI16, CX3CR1, TRAT1, CASS4, LY86, CIRSR, MTHFD1, ZFP36L1, HLA-DQB1, SLAMF1, RPS28, IKZF3, HLA-DOB, GLUL, PCLAF, PIK3IP1, SLFN12L, DSN1, EZH2, PLCL1, VSIG1, JMJD1C, ERG, ELANE, SCIMP, E2F8, SCML4, RCAN3, PLEKHA1, CD180, MMP8, PATJ, IFI30, C18orf54, UBASH3A, PSMB8, PRC1, SEL1L3, FFAR2, NUMB, XCL1, CD40LG, ASPM, ST8SIA4, WDR76, INKA2, CD96, JUNB, PTAFR, ANLN, NUSAP1, RAD51AP1, HJURP, RALGPS2, HLA-DQA1, TLR5, RUMY4, TBC1D9, TTN, CD24, CD27, DIAPH3, TYMS, TLR10, MAD2L1, CCR7, IL18, SLFN5, IL2RG, RAB30, BEND2, HPRT1, RASGRP1, RUMY2, EEIG1, CEP85L, CDCA2, HLA-DMA, CD3D, KMO, TUBA1A, HYCC2, RRM1, CENPF, TLR1, LPXN, MX2, CEP55, MPO, ANKRD12, TLE3, KLF2, POLA1, SERPINA1, TUT7, H2BC15, CSF1R, KIF4A, ARHGEF3, SKA1, CD2, SLC27A2, DONSON, CCDC141, H4C4, RUBCNL, TGFBR2, FOXM1, ZNF860, SNX2, FCRL1, TIAM1, COL19A1, RRM2, PLCG1, DOCK9, ARHGAP25, MS4A1, ABCD2, CD22, BTLA, NUF2, PTPRC, S1PR1, ALPL, NSD2, SP110, BEST1, SVIP, ECT2, MAML2, DSC2, DCLRE1A, CD5, SHCBP1, CDC25B, SLC8A1, NCAPG2, XPO6, CXCL16, GIMAP7, DEFA4, CCNB2, MPEG1, ANKRD44, TCF7, SIRPG, CDC7, LYN, DOCK10, CDK1, ZGRF1, UBE2T, SERINC5, MCM4, EXO1, BTN3A2, SLC7A6, RACGAP1, FCRL3, BCL11B, KLRG1, NDC80, KIF11, TTC9, IFNAR1, PLK4, MED21, ESCO2, H4C13, BMAL1, BMPR1A, S100A11, IL10RA, FAM117B, THEMIS, DPP4, TPX2, MAP3K1, WDHD1, CCNE2, SLC44A2, GPR183, ITK, NCAPG, TNFSF13B, RNF182, MCM10, CCSER2, TAGAP, FOSB, KIF20A, CLSPN, CXorf65, SUCNR1, CHMP7, PLA2G7, CD79A, CD74, CASP4, SKAP1, PRR11, TARS1, GPSM2, CENPI, ETS1, HIVEP2, RESF1, CDC6, ATM, ARHGAP26, SAMD3, SLIRP, HCAR3, GPR155, COX6A1, FCRL2, TTK, BTG2, DGAT2, LY9, THOC7, SF3B6, SSH2, CYTH4, ARG1, BANK1, SP140L, LRRN3, ADA2, OXNAD1, RAVER2, STAT6, POLQ, P2RY10
Column: oncotarget-09-30385-s002.xlsx-Supplementary_Table_1-HTA_CML_a-Unnamed_6
Caption: **Supplementary Table 1**

Paper: PMC6084383
